Source: Rummagene, which extracts columns of genes from supplementary tables. Genes are given as human symbols even where the study used another organism, and not in the table's order.

Genes (10): CACNA1H CHD8 FOXP1 KCNK18 LAMA5 MBD5 NSD1 PAX6 SMARCB1 ZDHHC9
Column: fped-06-00391.nxml--OMIM
Caption: Of 35 patients with DD and/or ID, **1**  Clinical manifestations and candidate mutations in the patients with developmental delay and/or intellectual disabilityZDHHC9SMARCB1CHD8LAMA5NSD1PAX6CACNA1HMBD5FOXP1KCNK18

Paper: PMC6315160
